Gene lists read by software from the paper's tables and supplementary files (Rummagene). Names were converted to human gene symbols, whatever the organism studied; row order is not kept.

Genes (8): EGFR CCND1 CDK4 CDKN1A CDKN1B RB1 BCL2L1 AHR
Column: ott-13-12751.nxml--Gene_Symbol
Caption: The top nine genes (degree ≥ 5) in the PPI network are showed in **Table 2**  Top Nine Hub Genes with Higher Degree of ConnectivityCCND1EGFRCDKN1BCDKN1ARB1CDK4FosBCL2L1AHR

Paper: PMC7751838
